Gene lists read by software from the paper's tables and supplementary files (Rummagene). Names were converted to human gene symbols, whatever the organism studied; row order is not kept.

Genes (5): CCL2, TNF, FGF2, CCL5, NOD2
Column: pone.0072619.nxml--Unnamed_0
Caption: majority of associations were similar by ER status, some did differ in stratified analyses (**Table 3**)  Single nucleotide polymorphisms (SNPs) of innate immune response related pathways and risk of breast cancer by estrogen receptor (ER) status among 650 European American and 864 African American women in the WCHSaTNFAFGF2NOD2CCL5CCL2

Paper: PMC3749137
